Paper: PMC4945013 (part 2 of 5)
Source: Rummagene, which extracts columns of genes from supplementary tables. Genes are given as human symbols even where the study used another organism, and not in the table's order.

Column: pone.0157937.s007.xlsx-Supp_tableA_csv-Unnamed_7
Genes (462): IL17F, FOXF1, TSC2, SLC6A4, MTRR, IL10RA, VCAN, NOS3, CAPN2, FUT6, PERP, RBP2, TFF1, BAK1, EMSY, POMC, IL1R2, GSK3B, SMAD7, S100A12, TGFB1, ABCG2, VEGFA, IL6, KIR3DL2, KIR2DL2, CFLAR, GPER1, LEPR, IFIT3, MMP13, TFF2, NOG, PPARG, KIR3DS1, ALDH1A2, TLR2, ERBB2, KIR2DL5A, ITGB3, TRAF3, B2M, SOCS2, NDUFB3, RAD50, CX3CR1, IL6R, SIGLEC8, HSPA2, FUT3, JAZF1, KCNQ3, FAS, SSPN, KIR2DL4, MIF, MYO9B, SMURF2, TNFSF15, FGFR4, CAT, CTLA4, NFKBIA, IGF2, ERCC4, SLC26A9, GYPB, TRAF1, TRAF5, KIR3DL3, MDM2, IL1R1, TRB, KIR2DS1, MMP9, IL4R, GSTT1, IL25, HSPA1B, AGTR2, TYMP, MUC5B, COL3A1, FCRL3, FCGR2A, CASP10, TGFB2, PCYT1A, SMAD2, MARK1, GSTM1, EGF, HSPA1L, SLC6A14, HLA-A, BIRC3, COMT, IL13RA1, CMA1, BACH2, IRAK3, KRAS, NOD2, IGFBP3, BIRC5, GNB3, CCL20, MMP14, C4BPA, MVK, PIK3CA, IL18RAP, TNFRSF1B, AICDA, TLR4, NOS2, BAG6, TNFRSF10A, NR0B2, PRKCH, XRCC3, AGT, ACE, PIK3CB, HNMT, IL32, IL12B, HSPA1A, BAX, TLR7, HLA-DRB1, ERCC2, TFF3, NFKB1, AGTR1, IRAK1, TIMP2, POLR1G, GAB1, PDGFRB, IFNG, GJA4, TGFB3, PARP10, CCK, PPARA, IRAK2, TPH1, PDGFB, DEFB1, SLC9A3, MUC2, TIMP4, HRAS, APAF1, COL1A2, SLCO1B1, TLR1, TIMP3, TBXT, MMP7, CDKN1A, MEFV, ADH1B, IKBKB, CTHRC1, SOD2, P2RY4, KIR2DS4, TLR3, CD14, TGFBR2, DIDO1, WDR36, FCN2, TRPV1, CRP, IL1B, MMP12, IRAK4, IL17A, IL1A, TJP1, F2RL1, CRTC1, LACC1, HLA-B, BARX1, IL10, TGFBR3, CXCR1, BGN, CLCA1, NQO1, LTBP4, ICAM1, IL10RB, IL1RN, OCA2, ABO, XRCC1, CRH, MAPK1, SELP, MTHFR, DAB2, CFTR, CYP1A1, MTOR, RET, NHERF4, CCL2, STAT3, IL13RA2, CAPN10, SMURF1, RASGRP1, TPO, IL27, GPX4, SPINK5, PRKG1, ADIPOR2, OPCML, CCL5, MC4R, KIR2DL1, TLR8, TIMP1, TLR10, EPHX1, ERCC1, STAT4, PRKCE, SMAD3, GHRL, CHEK2, GUCA2B, CAPN9, MMP1, MTR, SERPINE1, EPPK1, RUNX3, TACR2, PTEN, IFNGR1, CDX2, FGF2, GPX1, GDF7, DCAF13, TNFRSF8, CXCL8, IL16, TP53, ABCB1, TRAF2, RIGI, GH2, MAPK14, KIR3DL1, OGG1, KIR2DL3, IL33, TBX5, NFE2L2, MUC1, IL18, PSCA, SMAD6, ATG16L1, NGF, MSR1, FOSB, SLC19A1, MSRA, MMP2, EDNRB, CTNNB1, AKT2, F5, LTA, HLA-C, PTPN22, ITGAM, CHUK, ITGAL, BCL2, CDKN2A, MPO, CCND1, GPX2, NR1I2, PGC, SCN5A, ASCC1, IGF1, MALT1, STAT1, UBASH3A, EGR1, CD70, IL12RB1, TLR9, SH2B3, CYBA, VCAM1, GPR35, STAT6, CAPN14, GCKR, FLT1, MTHFD1, PIK3C2A, ODC1, CXCL16, LEP, SMAD1, ABL1, LHX4, CSF2, FHIT, IFNGR2, GPX3, ATF2, PDGFRA, HTR1A, CYP1A2, EDN3, FGF8, KIR2DS2, BDNF, APLNR, HLA-DQA1, MMP3, COL1A1, IL5RA, EGFR, GH1, UGT1A6, MLH1, CDC42, AKT1, IRGM, TP53BP1, VIP, IKBKG, GCG, PDCD5, IL12A, SELL, TSLP, PLAU, HLA-DQB1, PRDM1, MBL2, SLC4A4, JUND, ALDH2, TLR5, CCL4, ERCC6, NR1H4, PTGS2, CYP2C19, TCN2, PLEC, NOD1, PLAT, IL2RA, ADRB2, FLG, CCL26, TYMS, TNFRSF1A, SPATA17, NXPH1, IL6ST, IL4, CYP19A1, PARP1, ABCC2, PYY, GSTP1, CASP9, FASLG, DSG1, SOD1, MAPK12, FOXC1, CYP3A4, TRAF4, KIR2DS3, DNMT3A, KIR2DS5, PTGS1, CXCR2, HRH2, XPC, PTCH1, TGFBR1, CYP2E1, TNF, SMAD5, ATM, CHST2, NDFIP1, PTPN11, FN1, DNMT1, PPARD, PPP1R13L, LTBP1, TMEM67, PLCE1, MROH9, KDR, AR, CBS, TNFRSF6B, ITGB2, PC, CYP2C9, ITGAX, SELENOP, CASP2, PECAM1, AURKA, IL23R, APEX1, MUC6, IL2, IL5, VASN, MSH2, CASP8, MAPK11, KIF26B, DAD1, JAK1, MAPK13, IFIH1, CDX1, IGF1R, TYK2, HFE, CASP7, APC, BCL2L1, HIF1AN, SMAD4, JAK2, FOS, ENG, FUT2, SELE, IL2RB, IL13, CASP4, PLCL1, FOXP1

Column: pone.0157937.s007.xlsx-Supp_tableA_csv-Unnamed_8
Genes (798): STOM, TLR4, PTPN3, E2F1, GABBR2, TRIM14, PIAS2, COL2A1, FRAS1, IGF2, MFRP, FGF12, TAP1, SLC7A11, HAS2, KRIT1, ADRA1A, NR4A2, ADAM17, IFNG, MAT2A, CRELD1, FGF8, GSTM3, AXIN2, CDKN1C, DSP, IRF9, UFD1, MYH14, SLC4A10, MAFB, OSR2, LEFTY2, PAX8, FOLR1, SLC7A5, PDGFC, CAT, APOB, FOXG1, TAP2, APEX1, STAT5B, KERA, MARK4, GJA1, PDSS2, SIX1, OPTC, PRKACB, CYBA, CHRDL1, AXIN1, ROR1, VAMP8, SYCP3, INHBB, CKM, VSX2, PMM2, STRA6, MMP3, CLPTM1L, IDH1, MSH6, CD44, ROR2, BLM, SULT1A1, TULP3, MMP14, CHEK2, HABP2, CYP26A1, RPL12, POMT1, ABO, ADH1A, OPTN, CDKN2B, TERT, RIPK3, RPGRIP1, ABCC5, FGF10, DLX4, FGFR2, ACE, CARD10, AHCY, DNM2, FKBP5, TFAP2A, TP73, SRBD1, PALM2AKAP2, FAS, SALL4, ADTRP, TP63, COL11A2, MTR, CRMP1, RERE, NRL, PCMTD1, GRID2, SLC30A4, SLC12A5, ADRB1, MTHFR, ROCK1, PKP1, ASL, COL1A1, COL4A4, PAX6, ZEB2, HSF2, OGN, B3GAT1, SLC25A13, WNT5A, PRRX1, STX18, CHL1, HLA-DRB1, ALDH1A1, TBX1, DENND1A, ACTN1, TBX10, DHCR7, TBX22, GJA8, FOXC1, ELOVL5, SMAD3, TWIST1, DMXL1, NPPA, MTRR, SLC23A2, NPPB, PTEN, GOLGA1, LDLR, ESRRB, POMT2, WHRN, FOXH1, TXNRD2, ELOA, CDKN2A, GIPC2, ST18, SLCO2A1, HSD11B2, FOLH1, FGF18, BMPR1A, CAV2, SLC30A1, NECTIN1, SIX6, GMDS, ABCC4, CUX2, MMP9, FSCN1, SMAD2, EVC2, VEGFA, MTHFD1L, MECOM, SRSF3, MAOA, ARNT, ARNT2, HLA-B, CRABP1, BACH1, PRDM16, NRXN3, HLA-A, SOD2, TGFB2, HNF1A, CETP, BCL3, SOX2, DAD1, SUMO3, CEBPB, SLC39A3, MID1, AMT, AQP1, HAND2, MFAP2, TNNT3, SALL3, COL27A1, XRCC3, GSTT1, GAD1, SOX9, MICA, SMARCA2, CCDC180, LTBP2, FOXE3, RAD51, RAI1, DMD, SLC26A2, FGF19, PON1, WNT6, LEFTY1, AVPR1A, F5, SP8, ADH5, APOE, ABCB1, EDNRA, MLPH, SAR1A, LMX1B, FREM3, GABRB3, TGFB1, ARHGAP35, NDE1, MAPT, ZNF618, ESR1, UBE2D3, ESR2, PROKR2, CBS, BRIP1, WSB1, CEACAM19, COL4A3, IKBKE, CYP11B2, NCK2, GJB2, OTX2, NECTIN3, BRCA1, PROK2, SLC30A5, CRYBA4, GADD45G, GPX4, FGFR3, ATOH7, TBK1, MAF, TBC1D2, ADH4, EPHX1, FAR2, CLU, HPN, SNX16, UTP25, APC, FGF5, BDNF, FOXE1, PITPNC1, TNFRSF10B, NRXN2, DLX5, C9orf43, ROCK2, DLX6, KCNJ2, DTWD2, TIMP1, WNT5B, DCLK1, DDAH1, TBX21, GATA4, CRISPLD2, WNT7A, TCEAL1, CYP3A7, RARB, LOXL1, AMELX, APOA5, GDF6, FZD4, MRE11, TRPM5, RYK, EPHB2, STK32B, BMPR2, PARD3, VCL, DVL2, MYOC, NR6A1, DDAH2, APOA1, NIPBL, PDE6A, ZNF219, SERINC1, UGT1A7, PON2, ASB10, PBX3, MSX1, GLI2, ADRA2A, SASH1, MMP7, SNX30, MSX2, BMP6, ZNF189, RARA, MYL9, MAT1A, OR1N2, FGF1, AHR, CYP2E1, MCPH1, WNT4, TRMO, REN, ICA1, FOXO1, OR4M2, APOC2, RAX, CYP1A2, ADRB2, PAFAH1B1, FST, TNFRSF1A, RARG, CYP1A1, SP100, CASR, COL11A1, SLC2A12, SLC39A1, FZD1, PTPN11, FOXP2, PRSS35, RUNX2, NRG2, ARHGAP29, PLXDC2, CCR6, TTPA, EVC, WNT7B, WDR36, SHTN1, GLI3, WNT3, CAV1, TGFBR1, FZD8, PHF8, IL1RN, GAD2, ATIC, EPHB3, ERCC2, WNK3, F13A1, PEMT, DCN, SKI, BAMBI, TPH2, TCN2, MYC, TCOF1, HYAL1, DLX1, IRF6, RFC1, SPAM1, PRIMPOL, MMP13, TACR3, MFN1, LIPC, ELN, PRRX2, CCR1, GREM1, HDAC4, TAAR6, FN1, HAP1, CYLC2, FGF3, CTNNB1, SOX1, AIP, ABCA1, RET, BCL2L2, GSTM1, SH2D3C, JAG1, MSC, SHMT1, ALX4, TCN1, ARVCF, NR3C1, AGT, SALL1, WNT3A, PAX2, MT4, RPN2, TMEFF1, TP53, CELSR1, PKN2, GALC, EDNRB, C1QTNF3, WNT10A, SUMO2, EPS15, FZD10, BMP2, AGTR1, FBXW4, MORN5, SLC6A4, CRISPLD1, NOS2, SET, FOLR3, SMAD4, SEC14L2, TUBA1A, DKK1, PTCH1, SRSF9, KRT18, STAT3, RXRG, THADA, HFE, BMPR1B, CNTN4, DPF3, NQO1, PAK5, FOXN1, PIAS1, BMP4, RSPO3, GART, FOXF2, CHD7, SLC19A1, SATB2, FBN1, SUMO1, TGM2, MT1A, FNDC3B, CFC1, FZD2, ETV5, OLFM2, NOG, LEF1, RBFOX3, FGF2, TRPS1, DPP6, HSPA1L, CCL2, ADRA2B, MECP2, FRMD4A, HEMGN, NOS3, TIMP3, LHX2, ZNF644, HIC1, CSMD1, ERCC4, SLC25A25, VAX1, TGFBR2, PITX1, GLCCI1, FGFBP1, TNIP1, PRR20A, MFN2, ARF6, FGF4, SERPINE1, AGTR2, DLX2, CDH1, FGF7, HGF, MMP1, ATR, GSK3B, PTGFR, TCF21, HIF1A, GNMT, SOD3, TGFBR3, PTGS1, ALDH1L1, ADRA2C, ANOS1, MYL2, ZNF202, IL1B, CTH, BSPRY, KRT14, FYN, EDN1, PARL, RWDD1, NPY, PAX9, PVR, DHCR24, MTHFD1, HSP90AA1, SPARC, DCPH1, AURKB, MSH2, ZNF469, OSR1, NECTIN2, PAH, JAG2, FLNB, NTF4, IL6, OSTM1, ADCY4, PCMT1, OGG1, IKZF3, BMP7, WNT8A, INHBA, TYMS, MTRF1L, SIX3, WNT11, AQP5, HK2, KREMEN1, EMX2, PCYT1A, ZP4, NPR1, FZD7, SCD5, PDGFRA, DVL1, VAV2, SHMT2, RNF217, ZNF385B, OR1K1, ZNF431, BHMT2, ABCC6, NOTCH3, MTHFD2, TMEM38B, SLC1A3, SPRY2, DCAF4L2, COL5A1, TGIF1, BARX1, LTBP3, SPTLC1, ZNF714, BMP10, ZNF462, RAD50, LAMA4, OFD1, PAX3, SOX5, PON3, QRSL1, ITPR3, SCYL1, CHKA, ADH1C, RIMS3, NBN, HLA-DQB1, NTM, EGR3, CMA1, SCN3B, MKX, XRCC1, F2, GAS7, CALCRL, TMEM182, SMAD1, CCT3, CHDH, NTN1, RFTN1, UBL4A, SCRIB, PIPOX, RASSF3, GSTP1, HSDL2, NSD2, FBP1, GABRA6, VAX2, DEFB1, BIRC6, XPOT, WNT9B, DRD2, LHX8, KIF7, VAV3, ARHGEF12, HOXB6, SHH, SALL2, ADRB3, PAX7, TTLL11, SDC2, ANKS6, TBX15, TMTC2, FTCD, LUM, MMEL1, ALG9, GSTA4, FGF9, PTCH2, VAMP5, FOXO3, DHFR, ATM, ISL1, ABCA4, TIMP2, KISS1R, GDF1, PRUNE1, ERBB2, ELAVL2, DLX3, NNMT, SLC2A3, BHMT, CRB2, COMT, LCAT, TNS1, MVB12B, SNX3, GGA3, GLB1L2, TGFA, FKBP4, LRP12, TBX4, ASS1, SPP1, PHF12, CPAP, CYP46A1, MMP12, CLPTM1, PAK1IP1, RDX, LIMK1, ARMC2, EGFR, TGFB3, LRP6, TLR2, SRSF5, ITGB3, HS3ST5, EYA1, OPA1, DMGDH, TTF2, MAT2B, MTHFS, ASPM, AFAP1, FOLR2, NEDD9, TBC1D21, PRKAA1, IFNK, GNB2, MYH11, ADH1B, GNRHR, FILIP1L, CHUK, COL8A2, SC5D, MMP2, AUH, MYH9, FGFR1, TAC3, PLEKHA7, SCML4, BARX2, NAXE, EGF, IL1A, CDC7, ALX3, CDK5RAP2, NR4A3, CRYBB3, CYP2D6, COL8A1, FOXN3, PEX7, THRB, PAPPA, MLH1, LPL, COCH, ZIC2, MAPKAP1, HSPA1A, TMCO1, NT5DC1, ABCC1, TNC, OXA1L, MUTYH, DYRK1A, SLC2A14, HOXA7, CDKN1A, PITX2, CDH2, CRHR1, FGFR4, C12orf56, NHLH1, HYAL3, FOXC2, MBL2, AUTS2, SOD1, FAM120C, PDIA5, PKDREJ, SUSD1, TNF, CYP1B1, MMP25

Column: pone.0157937.s007.xlsx-Supp_tableA_csv-Unnamed_9
Genes (137): AR, ATAD5, BCL2, DEAF1, LRRK2, NRXN1, NF1, ATP7B, PLA2G4B, PRTG, ELP4, SOS1, CDK11A, SLC6A5, MYO5B, ACOT13, SLC2A3, ADAP2, FTO, ROBO2, DNAAF4, SLC6A4, DRD2, RAF1, TAS1R1, SHANK3, DOCK4, SIM1, MFSD6, UBAP1, DRD1, GUCY1A2, LSG1, KIAA0319, SLC26A4, GLRA1, DGKI, ZNF385D, NRG1, HTR1D, ARID1B, CMIP, SGCE, PDYN, ASPM, SAMD3, STX1A, DCDC2, HTR2A, C9orf72, OXT, SYNGAP1, GTF2I, RCAN3, EN2, IRGM, MAOA, DAZAP1, UBAP2, TRPM5, BDNF, BRAF, PCSK6, FUS, TREM2, ADRA2A, GNPTAB, AVPR1A, LRRTM1, GRIN2B, MYO18B, FOXP2, RNF135, GJB2, PLCB2, ATP2C2, GAMT, NRCAM, OMG, GRM7, ANKK1, GNPTG, GNG13, LRRC37B, PTEN, TEFM, DCUN1D1, NTAN1, TPH1, GRIN2A, SRPX2, ARNT2, TOMM40, THAP1, ITPR3, GALT, APOC1, TAS1R3, PRRT2, GRIK1, GCFC2, NUAK1, NEDD4L, PSEN1, SFT2D1, RIPOR2, KIF24, MRPL19, GRN, TDP2, POLG, SLC6A3, GSK3B, WNT2, GLRB, PRNP, CRLF3, KIAA0319L, CDK11B, COL4A2, GNB3, ROBO1, SIGMAR1, APOE, NDE1, CD36, ZNF804A, MRPL18, FOXP1, TPH2, GYPA, NDST4, COMT, CD38, FAM43A, MAPT, PTPN11

Column: pone.0157937.s007.xlsx-Supp_tableA_csv-Unnamed_10
Genes (100): DRD3, TTL, BDNF, GABBR1, CAMK2A, SLC1A1, SHBG, CHN1, CKAP2L, DRD4, EHBP1, MC3R, ESR1, CNR1, CYP19A1, ARHGAP15, MTIF2, NTSR2, TSHB, HTR2C, HTR2A, DBH, HTR6, PPP1R1C, MEMO1, GABRB3, SRD5A1, PUS10, ADORA2A, VWC2L, HAAO, MAOB, CHRNB4, CD8A, GABRA1, ANPEP, PNMT, ALB, CYP1B1, ACP1, PRKCG, DLGAP3, MGAT5, SLC6A3, GRIN1, AKR1C4, GABRA6, GABRA5, HTR1B, SLITRK1, ADRA2A, NOS3, HTR1D, INS, GABRA3, MAOA, HSD3B2, DRD5, OPRM1, HTR1A, LRP2, COBLL1, CD4, CSRNP3, ADAM10, ROBO2, SLC6A4, CRH, PRKRA, BUB1, PPM1G, APOE, GAD1, NRG3, ADRA2B, MME, GABRA2, FARP2, OXTR, TPH1, PSEN1, COMT, ADRB1, EPHB1, ERMN, GABRB1, TRIB2, CXCR2, CYP17A1, CCK, TDO2, CHRM2, DRD2, LEP, DRD1, AR, OXT, C1QTNF7, PENK, ADRA2C

Column: pone.0157937.s007.xlsx-Supp_tableA_csv-Unnamed_11
Genes (518): GRIK2, IL1B, GLS2, CSNK1E, PRODH, EGR1, GSTM1, RHBDF1, HTR2B, IL20, GABRA3, ADRA2A, ABCB4, MC3R, ADCY6, CCKAR, LEF1, GNB3, CRY2, PER2, GZMK, MAP2K1, DAOA, CUX1, MDGA2, CHL1, UCN, TBXT, LGSN, CRHR2, GRID1, ANPEP, CREM, TTC1, ORM1, GSTT1, MYO3A, NFATC2, DRD2, APOE, SLC39A4, LPO, ABLIM1, POLR3C, TRPV4, RGS4, SMPD1, BHLHE40, CYP3A4, ABI3BP, TCF4, IDO1, CMYA5, KCNIP4, EGFR, EGF, MAPK1, ADRB1, MTNR1B, KYAT3, CCR6, CRHR1, HP, CRY1, GABRB3, DNMT3A, GPR50, UCN3, ADRA1A, WWC1, GRM7, CHAT, NFIL3, CDH7, GMIP, SLC18A2, SIGMAR1, GCH1, CAMKK2, GPX1, GAL, IL11, GRK5, IL2, HTT, IL1RN, CCL2, GFRA1, SIRT1, NOS1AP, STAT3, TAAR6, BMP7, NOS1, YWHAE, FADS2, CLASP2, AVPR1B, IFNG, CAT, ZNF804A, IL24, CDH17, IFNLR1, BCL2, TSC2, TENT5A, HTR2C, PRKCH, HTRA1, TIPIN, IRS1, GDNF, SLC6A5, PPARGC1A, TGFB1, IDO2, ADCY5, DNMT3B, LTA, ASIC1, BDNF, NRG1, SACM1L, ACE, EPHB1, ACSS3, TRPA1, FGF14, CRH, DRD4, HTR1B, CLOCK, ZEB2, CNR1, SAT1, PAM, KCNK2, NR1D1, SPR, CFAP91, HSPA1A, ABCG1, DGKH, CYP2D6, VEGFA, ANK3, GABRA6, BMAL2, PLA2G2A, SYNE1, CTLA4, CHRNB4, GABRE, ADA, WDFY4, SRR, TAP2, PPM1A, ADRB3, GYPB, CSMD1, ATF7IP, APOO, CHRM2, PLA2G4A, PSEN1, CHRFAM7A, IL18, ADRA2C, GRIA4, SLC6A15, AGTR1, TH, GPRC5B, MTHFR, NR3C1, TOB1, ADCY3, CYP2C9, TEF, TFCP2, FGF2, AHCY, CTSD, FAM135A, DMTF1, ITIH1, IL4, PAWR, VIPR2, PRKCG, GRIK3, TPH2, ABCB6, TNF, DBP, GNB1L, UBE3C, NDUFB6, ST6GALNAC4, ROS1, SYN2, KMO, MC1R, NUP214, PPP1R1B, ADORA1, VAMP2, GAD1, EMX2, DCANP1, TOMM40, RAI1, NPAS3, GRM2, ITIH3, HTR3D, MAGI1, ASMT, HTR6, NT5E, FKBP5, MED12, AXIN2, FZD3, PSMD9, OPN4, IL10, ADCY2, CSMD2, TLR4, SLC6A4, CPM, MC2R, ALKBH3, DDC, PRL, AVPR1A, HOMER1, PDE4B, DIO1, NPAS2, EHD3, NLGN1, CYP2C19, MAPT, P2RX4, PER3, NGFR, GRIA1, ALOX5AP, SOD2, NR1I2, PON1, LHPP, GRIN2A, NT5C1B, IL6, BCR, MAPK8IP2, PCLO, PRDM1, GFAP, NR4A2, SLC29A3, M6PR, RANGAP1, GRIN3A, ADAMTS16, PDE6C, CRHBP, TP53, ITIH4, SNTG2, CNOT3, IL19, NRXN1, HTR1D, SLC28A1, ADM, SERPINE1, GABRA2, ATXN3, MAGI2, AKTIP, GRIN2B, PDE1C, VIP, PDE1A, MAP2K5, GAD2, GPR37, SLC4A10, GPRIN2, KDR, SLC10A1, NTRK2, OR4B1, DRD3, TEAD1, ADK, IFNL3, ABCB1, OCA2, CCKBR, DNMT1, TTR, TLR2, HSPA1L, TRPV1, GSK3B, CD3E, ADCY8, SLC28A2, OPRM1, MTMR7, RGS18, GABRQ, RPS6KA2, HTR3A, MLH1, ADCY1, SLC17A7, CPLX1, MOB1B, SLC29A2, AMBP, HTR3E, NXPH1, GABRP, FTO, CCK, ZBTB32, APC, SP4, ADCY9, RPS6KA1, ACSL4, SERPINA1, IL1A, CNTF, P2RY1, TGFBR2, VPS33B, KCNJ6, GRIK1, DVL2, TRH, LTA4H, CYP11B2, BCL9, XBP1, S100A10, AKT1, ESR2, WNT7A, ELP3, RORA, DRD1, PDLIM5, WFS1, CXCL8, PSD, HSPA1B, NPY, SLC1A2, ZBTB20, USP46, TMEM243, DTNBP1, MDGA1, HTR3B, GCNT2, NTRK3, ALDH2, ADORA2A, CSF2RB, PDE11A, PDE9A, SLC29A1, SLIT3, BICC1, SLC16A2, DGCR8, RFK, HTR2A, BHLHE41, TBX21, MCTP2, TFAP2B, UCN2, ADCY7, GRIP1, SLC6A3, RFC1, ADCY4, GPBAR1, SLC2A9, SV2B, NR3C2, FAAH, BMAL1, ARFGEF3, NOS2, MSH2, CREB1, AR, CREBBP, FGFR2, PER1, AFAP1L1, FADS1, MAOA, HTR5A, MTRR, S100B, DPP4, FOXP2, OXT, HPSE, PDE5A, DTWD1, IKBKE, CTNND2, ADCYAP1, AVP, TIMELESS, GRM1, CSNK1D, ADRB2, FIGN, PCNT, ZNF80, OXTR, TBX1, FABP2, SLC5A4, GBA1, BMP5, GRIA2, ESR1, RHCG, AGT, CRP, SLC6A2, UST, DBH, LGI1, CNP, PAPLN, PROKR2, GABRG2, PSMB4, EMP1, APOA4, PDE2A, FASN, CDH13, COMT, FAT4, PTPRR, NOS3, RGMA, APAF1, GRIA3, GRIK4, PTK2B, ENPEP, POMC, TRD, SLC29A4, ST3GAL6, HMGB4, CPLX2, PDE6A, NLRP3, HDAC5, STAC, P2RX7, CMTM8, SLC7A4, CYP1A2, ARRB1, CPOX, REEP5, HTR1A, TPH1, AGO1, ABCC1, CALCA, MMP8, NQO1, LSAMP, ERBB4, CCL24, P2RX1, KLK8, MYT1L, ATP6V0A1, PABPC4L, PDE10A, PTGS2, DISC1, HTR3C, MTR, ALK, AGTR2, MAOB, GABRD, FREM3, GRM3, STIM1, LEP, MACROD2, DIO2, SLC6A1, CNR2

Column: pone.0157937.s007.xlsx-Supp_tableA_csv-Unnamed_12
Genes (89): FOXP1, EP300, GRIN3A, PCSK5, GRM7, TLR4, VEGFA, PTPN11, PTGS2, COMT, CHRM2, NRXN1, MAP2K1, RAF1, MMP9, SLC6A3, SHANK3, RAB39B, PTEN, APOE, HBB, CYFIP1, SLC6A8, CDKL5, MTHFR, VPS13B, RNPS1, CLIC2, PAFAH1B1, SETBP1, MECP2, SOS1, ADH1B, HTR2A, GJB6, BRAF, VIP, MAOA, ARX, SMG6, NIPA2, DRD4, MMP1, FOXP2, CCR5, F7, TUBGCP5, F5, HMOX1, WNT2, CHD7, FMR1, DRD2, FGF9, CBS, ZMYND11, MBD5, OCA2, LGALS8, KRAS, ESCO2, SLC6A4, IL6, FGD1, IL4, KCNJ3, HNRNPU, ABCC6, STX1A, AKR1C2, EIF4A3, UPF3A, PSMB5, CCR2, NSD1, CDK17, MYH11, NIPA1, ABCC1, HLA-DRB1, IL1R1, MID1, HRAS, GJB2, ADRB2, TNF, MTRR, NDE1, EN2

Column: pone.0157937.s007.xlsx-Supp_tableA_csv-Unnamed_13
Genes (1243): PTBP1, OR2L13, ZDHHC1, SH2D4A, HSPB1, DCX, HK2, KIF6, CASQ1, LRP2, ACAT1, NOX1, IL1RAP, SEZ6L, IGFBP3, PLAGL1, PTGIS, PPIL6, MMP27, PHTF1, LMOD1, LTC4S, TNFAIP1, EPHB2, NOS1, ALPK2, UCP3, SOCS5, THBS1, CLCNKB, SOD3, CFHR2, CA1, TKT, RBM17, DRD4, ABCB1, DDOST, BIRC7, PHF12, GCH1, PAX2, IRF5, SLC30A8, FABP2, GSK3B, IGFBP4, GPX4, AIRE, RANGAP1, HLA-DPB1, HSPD1, PLEKHH2, GK, PTGS2, MTR, ADAMTS9, PLA2G7, S100A8, CSF2, FGB, VGF, BRAP, SRF, MMP2, FGFR1, NRP1, SLC6A4, ERBB4, PHLPP1, SIAE, LHCGR, ARHGAP22, MMP8, LTA, IL27, TXN, LPAR3, POSTN, PPARD, APOB, SIRT6, PRF1, RGS1, TYMP, NPHS1, DEFB1, ITGAM, BTLA, F7, DRD1, TAF1, HLA-DRB1, IL18, TYK2, MTCH2, CTBP1, ST6GALNAC4, LDLR, GFPT2, GLO1, TBP, CALD1, F12, NOS3, SLC24A5, UBD, SIRPG, PTGIR, SLC47A1, PRKAG2, LCT, FGF23, AHR, CNDP2, ALOX12, NFKB1, HAVCR2, SERPINB2, PTPN1, RPS12, FAM184A, ERBB3, MLYCD, FCGR2A, SPINK5, PPARGC1B, OSTM1, OS9, SFI1, SORT1, DAXX, COMMD6, LGALS3, TF, PCBD1, ADORA2A, SMPDL3A, MMP7, RPL24, OCA2, XIAP, VCAM1, MS4A1, ADAMTS13, HBB, TNFRSF8, EFR3B, LPP, DCC, CD48, HJV, PLA2G2D, IL18R1, AKR1C2, ENPP1, ALOX5AP, SLC2A4, EPO, PSMB1, BACE1, PLXDC2, MMP16, PSEN2, AGTR2, ARL4D, MAPK14, TG, PRDM2, DMD, GAD2, CCL5, NOD2, KIR2DS1, BDKRB2, AGT, PTPN2, SOCS1, IL26, CD69, GPR6, HLA-DQA2, PTPRN, CFAP410, F3, APH1B, GCLC, SMOC2, DDO, ICAM4, RENBP, GLP1R, IL4, GHRH, MLXIPL, XRCC1, MCL1, FFAR1, ADAM33, COL3A1, TIMP2, ACE2, PYY, GHRHR, OPRM1, GJA4, PIK3R1, HLA-DRB3, ADRB3, KIR3DL2, HLA-C, RASGRP1, HOXD13, ELMO1, HNF1B, CD9, REG1B, MIA3, VKORC1, MTOR, PCIF1, SLC2A10, KIR2DL4, CISD2, BANK1, CYP27B1, CDH11, ZMIZ1, VAMP2, IGF2R, IL17RB, AZU1, LAG3, CTRB2, CARS1, CELSR2, IL19, SOCS3, SHROOM3, BEND3, PRKAB2, PRKAB1, ASCC3, FAM78B, PTGER3, FUT1, AMD1, HAS3, PHACTR1, F5, APC, G6PC2, ZBTB40, CREB1, PDSS2, DLK1, SUOX, ZNF300, ADNP, CD40LG, KIR2DL5A, TBXT, CNR1, AXIN2, B4GALNT1, IL6R, SHBG, SLC22A1, MBD2, SELL, ADH1A, CSK, KIRREL1, RNPEPL1, MMP13, BCL2L11, SLC11A1, IGF2BP2, CYP26A1, ENTPD1, TRPC1, TGFBR2, PREP, TCF20, PGM3, GHR, HPGD, CP, CYP2E1, SERPINC1, HIF1A, RETN, PGM1, GJA1, TMEM18, NEUROD2, COL11A2, ELMO2, TGFBR1, DAAM1, HSD11B1, NOS1AP, TFPI, FCRL3, RXRA, IKZF1, F10, CLIC1, CST3, IGFBP5, TNFRSF11A, ALPK1, ICAM1, SMAD3, PEA15, BDKRB1, CABCOCO1, NLRP3, ADRA2B, CCK, MMP14, LPA, HTR2A, PLAT, DHCR7, NPY2R, POR, CNDP1, ADIPOQ, PECAM1, PDCD1, CDKN2A, UBASH3A, CEBPD, PTGER2, NDST3, FGF13, CXCL10, WNT4, CDK11A, G6PC1, IL12RB2, IL10, CAMK1D, VDR, CRYAB, ADRB1, CASP4, TTPA, ARF1, NOD1, PTGER1, SLC22A5, BMP2, ABL1, FYN, MIOX, MMP3, GNGT2, ABLIM1, GDF15, KIR2DS5, CFLAR, IDUA, ABCC8, HAS2, IL2, TRAF5, IL2RA, SORD, AHSG, OLR1, ZFAT, TFCP2, CDKN2B, MICA, RNLS, MAN1A1, HERC2, GSTT1, BCR, C1QA, ERAP1, HMCN1, APOL2, MGAT1, MMP19, IL21R, POFUT2, C4A, TIMP3, XBP1, GREM1, GIMAP5, BCL2L1, ADD1, DGAT1, PDGFRA, PRKCB, MYO5C, RXRG, STAT4, PHEX, RBP4, CCR3, CYP17A1, TPO, INSIG1, NQO1, CHN2, CD4, NPPA, MMP26, GAS6, FOXP3, MSH5, DPP4, AIF1, ELN, REV3L, HES1, ADAM17, IL13, TFB2M, TPT1, AGRP, GAPDH, PSMB5, TDRD9, MBP, ACACB, ALPL, LCN2, GCNT2, PRKAG3, PAPPA, IGF2, POPDC3, IL1RN, GPI, HTRA1, CUBN, HPD, PDX1, CTSH, CYP2J2, MCM9, ROS1, CDKAL1, CD274, VEGFA, ADRA1A, CCN2, FAS, POU2F1, PRKCSH, MYO9B, HLA-DOA, IL12A, KIR2DL1, BMP1, CXCL9, CFHR5, SREBF2, CETP, TRPV1, SP3, EGR3, NCSTN, RGMA, KIR2DS2, IGFBP1, SLC22A3, RPF2, CREBBP, APBB2, SHB, HSF2, SCAF4, SGF29, TNFRSF25, BCL10, ARHGEF11, FRMD3, PROCR, SORBS1, PTPN22, NT5DC1, ROCK2, SMAD1, JAZF1, AKT1, BLTP1, IL12B, MMP17, CDK6, DCN, KIR2DL3, F2, CDC123, DCBLD1, HINT2, ADRB2, MTHFD1L, EIF2AK3, S100A12, ZGLP1, HMGCS1, RARA, IL2RB, TP53, HLA-A, SLC16A10, ALDH2, SLFN12L, BLMH, SCML4, TRAF3, NCR3, FGF21, ATP1A1, PPARG, MS4A2, SLC22A4, DDAH1, NPHS2, F13A1, FGF2, RARB, XYLT2, PEMT, DDX39B, CYP19A1, DLST, SIRT2, GRB2, TBX21, MCTP2, CTSK, HADH, TCF7L2, PKD2, APOA1, FGFR3, SH2B3, KLF14, RFX6, CIITA, TMPO, PSENEN, SIRT3, NEDD4L, C4B, UMOD, ESR1, MSR1, CEP135, CNBP, FAAH, HP, FZD4, CFHR4, UBE4A, TH, RELA, LCAT, SCN5A, PRRT1, RNF130, SST, ELAC2, BCHE, GC, TRIB3, IKZF4, HGF, TNFRSF11B, GPX3, ADAD1, CCL2, SLC22A16, CBLB, MAPT, ITGA2, C5, USF2, CMA1, IL15, CPT1A, FGFR2, SCAP, CYP11B2, ILF3, REN, SUMO4, TNFRSF1A, NPPB, PRKAA1, SIRT1, MTNR1B, OLIG3, TSC22D1, IL1A, OR2L8, UCHL3, NHERF1, CYBA, CFHR3, GLS2, NOTCH4, RAB5B, LIPC, CD40, DRD3, SRD5A2, GLIS3, SAT1, SDC2, ANKS1B, PRKCQ, MMP24, NOTCH2, DMPK, TNFRSF14, CD38, IGFBP6, BCDIN3D, MLX, HLA-DRA, ACTN3, RAPGEF5, MCF2L2, CTSD, CYP2C19, OAS3, MMP1, PARP1, TFB1M, CX3CL1, SAA1, KCNQ1, NGF, PTGFR, SMAD4, FTO, PTEN, CALCR, HDAC2, SERPINE1, ADD2, SUV39H2, CPB2, TRAF6, UGT1A10, KDR, HMOX1, TMEM212, BNC2, PPARGC1A, CYBB, F13B, ITGB2, NT5C2, IRF8, ALOX5, MT1A, FASLG, IL21, TAGAP, SLC19A2, LRP5, MMP28, EDN1, NR2E1, KNG1, BTN2A1, ABL2, APEX1, GSC, PCSK2, CFB, CASP12, MCAM, PRNP, FIG4, PDE4D, MTNR1A, FGF1, ARMS2, OAS2, VTI1A, PCK2, C2, ADM, CCR2, ADRA2A, IL4R, PARD6A, COMP, PCYT1A, MYH9, TNFSF11, CLEC1B, BTN3A2, IL17RE, RXRB, PIGN, DBP, PHACTR2, OTC, UBQLN1, RUNX1, FXN, ALOX15, CD2AP, PADI4, MMP12, BTNL2, GPX1, MMP11, GCKR, PLA2G4A, HSPA1L, GLUD1, ACE, CD36, NUDT1, KIR3DL1, BID, COL1A1, SELP, ACTA2, OGG1, MIF, AGPAT1, LEPR, HTT, FUT2, APOL3, LMO7, HMGB1, IL6, TNFSF8, FBXO38, HACE1, LYZL1, IL1B, NRF1, SOX3, TBC1D4, APBB1, HR, CENPW, PPA1, HSPG2, APOC1, LRP6, RING1, MPIG6B, IFIH1, SPARC, BCL2, OR2AK2, NR1H4, IFNGR1, HS6ST3, PSMB8, PRKN, BMP4, TRAF1, IL17RA, TNFRSF1B, KLF5, CPVL, STAT3, SH2B1, PREX1, GSTP1, CXCL8, SLC4A1, CEBPA, SAA2, SEC16B, SNX3, SLC2A2, TMEM217, MICB, NEUROG3, MICAL1, HSD11B2, CNTF, KIR2DL5B, NOS2, ASAH1, SMAD5, TRAF4, DSE, PTGER4, LY6G5B, COBL, SUV39H1, THRB, TRDN, CD226, PPARA, POMC, KIF5A, ATXN2, CASR, BMP7, ANGPT2, DAPK1, ARHGEF12, REG1A, ABO, LRP1, HLA-G, SOX2, RUNX2, HLA-DQA1, CDH12, HLA-DPA1, GSTM1, APH1A, ATF6, IL12RB1, COMT, HMGCS2, C1QTNF6, SIRT4, PDCD1LG2, ECE1, MITF, PIP4K2B, MTRES1, APOA4, MYC, STK11, IL11, LRPAP1, HSPA1B, TRAF3IP2, FGG, SOD1, CYP2R1, LIPG, RBM45, BACE2, CTNNB1, HLA-DRB5, EDNRB, FAM167A, EIF4H, FABP4, SLC22A2, MMP10, ITGA4, NUCB2, CD28, POLG, PLAU, PTGS1, TNF, GHRL, IRS1, HHEX, GP1BA, FRK, APOE, ATG5, ABCA1, BRD8, OGT, TNFAIP2, AR, KCNJ11, CPE, M1AP, TIMP1, MFAP3, SPINK1, THADA, SLC25A5, TFAM, ZNF236, ZFAND6, BIRC6, IL1R1, PON1, BCAT1, TNFAIP3, CDH13, TIAM1, PARL, HSPA1A, C6orf47, ABCG2, CDK2, CYP46A1, UCP1, TBXA2R, OAS1, TEAD1, HMGA2, FOXM1, SORCS1, EGFL8, PDCD2, CASP3, A2M, HFE, CEP162, CTSV, RP1, SULF2, NOX4, ITGA2B, ZNF407, CEP85L, VTCN1, INS, GCFC2, FSHR, PTH1R, SLC7A13, MC4R, LRRC7, SELE, TLR4, MT1E, CCR1, KLHDC1, PTPRC, SNCA, CRP, PRKCZ, SERPINF1, PCSK1, ADIPOR2, PGR, WASF1, ANXA11, PRRC2A, PKIB, NEUROD1, INSR, CLEC16A, TNFRSF6B, S100A6, MTHFR, MARCKS, MMP9, DRD2, MMP15, GLRA3, GPAM, EGR2, MPO, BMP3, FOXO3, SLC5A8, GCK, IFNB1, KIR2DS3, CD14, ARMC2, CD34, APPL1, PSMD9, TXNIP, NUS1, APOA5, ZAP70, BDNF, TSBP1, RPGRIP1L, ACP1, PTX3, PRSS16, PSEN1, CREM, PC, CXCL12, CD58, PSMB6, PLG, NR1H2, MALT1, SKAP2, SREBF1, IGFBP2, NELFE, CFH, SETD7, CNP, GTF3C6, TRAF2, IL20, CDH22, USF1, GALNT10, LEP, DSEL, GH1, RNF5, NDUFB6, P2RY12, IL18RAP, NEGR1, LTB4R, FGF19, PIK3CD, ICOS, VLDLR, CCL21, KIR3DL3, BTC, UGT1A8, IL23R, FGA, TMBIM6, HLA-DRB4, FMN2, DDAH2, NLRP1, PCSK9, QRSL1, PRKACB, ACAA1, NR2F2, KIR3DS1, IL7R, IL3, PSD3, SEMA6D, BGLAP, FLG, IRS4, IGF1R, SIK1, CYP3A4, MMP25, ITPR3, WFS1, HNF1A, APOL1, CYP24A1, LCN1, MME, CD82, P2RX7, KIR2DL2, AGER, TSPAN8, BACH2, TCF7, PHOX2B, LAMA4, CCR5, CAPN10, UTS2, PRKAA2, APOM, MYO16, GSTA4, MOG, IFNW1, MOK, HNF4A, MTPAP, SDS, LIMK2, ADH1B, NFRKB, AFG1L, SLURP1, SPP1, EDNRA, MTTP, VTI1B, AFF3, KIR2DS4, IGF1, IDE, GCG, TAF5L, CBS, ELOVL6, PIK3CA, C3, CPT1B, PYGL, ACACA, CAPSL, GCLM, NR3C1, GNPDA2, SERPINB13, RFC1, PAH, TADA1, TNFSF15, MAP2K4, TAPBP, GAD1, TRPM6, CDH20, TNFRSF10A, AARD, BSN, VWF, TNXB, FCGR3A, XYLT1, RARG, CASP5, CD44, PSRC1, GFPT1, ABCA4, SLC13A3, HLA-DQB1, CYP2D6, AKR1B1, GRK4, ADA, SEL1L, INPPL1, ANKMY1, RSBN1, SOD2, CFHR1, SLC29A3, LPO, LPL, IL17A, CTLA4, MT2A, GNB3, VPS4B, STX1A, SESN1, MUTYH, G6PD, KLF11, IFNG, PPT2, PTH, TLR3, SLC2A1, MTHFS, GRIK2, INAVA, EREG, ESR2, CFTR, AGTR1, MBL2, THBD, POLA1, VHL, SLC12A3, CHAT, UMODL1, NFAT5, NOTCH3, FAM135A, HLA-B, NPC1, ADIPOR1, KCNMA1, AKR1B10, TRPC6, UCP2, CXCL16, MAPK3, TPH2, UNC13B, CCNY, RAF1, TNNI3, CLU, LGALS1, SLC12A5, ALCAM, IL23A, STAT1, MYSM1, EGF, IRS2, TBXAS1, MRAS, PRRT2, LRAT, PDGFRB, JAG1, NPY, PTGR3, ERRFI1, ITGB3, CUX2, CD55, WDR72, FN3K, PLTP, SCD, ZGPAT, SLC17A5, GIP, FASN, MMS22L, PTGES, IAPP, TRPC4, ACTN4, NR5A2, MTRR, PNPLA3, CR1, MAPK8, CAT, TAP1, GSDMB, SIRT5, APOC3, PAX4, MMP20, NFKBIA, NCALD, TGFB1, VWA7, TLR2, ICOSLG, PON2, TAP2, CCNI, REG3A, CDK5, NFKBIL1, HMGCR, FOXO1, THRA, TMEM63B

Column: pone.0157937.s007.xlsx-Supp_tableA_csv-Unnamed_14
Genes (346): RFC1, SLC6A11, RGS2, SLC6A3, RAPGEF3, ADA, EGFR, MTRR, RPP14, PGR, EPHA3, STX1A, USP7, SLC1A4, DYRK1A, NKX2-5, PER2, NTF3, APOE, POMC, PREB, WFS1, SAT1, PTN, SLC16A2, SDC2, VIP, PENK, TNFRSF21, SOD2, PLD2, MBL2, MTHFR, TBXT, LCN2, RIPK4, STS, NTSR1, PYY, MS4A6A, NTRK3, GJB2, OPRD1, RELN, F3, GJA1, RET, NRP1, SSTR3, PAX8, KCNE1, SLC1A2, GJB3, CD55, RCAN1, SORL1, RGS1, CXCL8, NRG3, SLC19A1, KCNE2, SLC6A13, TPH2, EDN3, PAPLN, PLEKHG1, PSEN1, NSUN4, SHMT1, TAC1, TBX1, PDXK, NRXN1, STMN1, TP53, CCDC6, TTC3, SSTR5, CBS, SLC1A7, NDUFB6, CLU, PNMT, JAG1, OPRM1, SYNJ2, TRPM7, NRG1, S100B, SHMT2, MYO9B, PDYN, TSPO, SRD5A2, IL10, BACE1, BTG1, S100A10, NTS, TAC3, MAGI2, UBE3A, MTHFD1, SLC1A3, PICALM, RUNX1, ARHGAP4, NRCAM, RTN4R, HDAC9, NSF, BHMT, TCN2, OXT, THAP1, SLC6A1, HLA-DRB1, HLA-A, ERG, CYP19A1, KIT, PRNP, GJB6, NTRK1, CYFIP1, PARD3, CFB, RAPGEF4, SLC6A4, DHFR, SYN1, VIPR2, TFIP11, CYP17A1, SLC7A4, P2RX4, HLA-B, GSTT1, CP, KMT2A, GFAP, CPS1, MID1, FBLN2, ESR1, SSTR4, OLIG1, NTRK2, CBL, PSEN2, TPH1, EBF1, COL6A3, IDE, CHL1, TMPRSS9, APP, SDK2, SLC6A5, TSC2, SLC17A7, RORA, KRAS, ARSA, SST, ADAM17, DCXR, C5, PIK3CG, TRA, OLIG2, PRL, SP4, NTSR2, SSTR2, HLA-DQB1, DNMT3B, NRXN2, TLR9, PRLR, IL6, PLCG2, TGM1, SCN8A, TACR1, P2RY8, TYMS, IKZF1, SGIP1, SCT, PTPN11, AFP, IL1A, NPY5R, PDE4B, NTF4, NR3C2, SYNJ1, PDE1A, GLS2, PTPRD, UCN, BACE2, TMEM98, SLC1A6, PRODH, KCNJ6, OSM, PAX5, EPHB2, UGDH, GATA4, RGS7, ERCC2, PRKCA, GSTM1, CRLF2, SHBG, VEGFA, FLT3, PBX1, AKR1A1, SLC26A5, PLCD1, CDKN2A, OPRK1, NOS3, ADAM10, PCP4, AKR7A2, IL1B, PICK1, PPP3CC, ZNF804A, SDK1, XRCC1, SLC17A6, NRAS, TTC1, TLL1, SLC6A2, PLCB4, ETS2, C9, SLC18A2, MPL, TRH, PKP1, DHDDS, SSTR1, ESR2, CBR1, TTR, TCN1, CD33, COL6A2, MTX1, OXTR, VIPR1, CRELD1, CAT, PMCH, BDNF, SLC6A12, SLTM, AIRE, TRHR, PDE4D, ZBTB21, ADAMTS13, IL1RN, SRD5A1, PSMD9, PDE10A, PAWR, TNF, NES, TIMP1, BIN1, P2RX7, PLCG1, CR1, ABCA7, SLC26A4, SLC5A4, SET, NRG2, REST, DRD4, JAK2, C4B, FRZB, SIM2, CD2AP, MTR, SLC18A1, TOR1A, ETV6, PPP1R1B, PDE11A, BACH1, ALDH18A1, ITGB2, COL6A1, SLITRK5, PLD1, PAH, SLC6A9, NGF, MDM4, PLCD4, NRXN3, SMOX, CHI3L1, TMEM132E, PCYT1A, TC2N, EDNRB, MDM2, SLC1A1, GATA5, PAPPA, SMS, OCA2, TMEM132D, GSTP1, FMR1, DSCAM, NR4A2, SLC2A9, RASA1, SOD1, EPHA1, SLITRK1, HSD17B1, GATA1, CSF2, SGCE, PDE9A, UCP2, NRIP1, RPS6, IFNG, NR3C1, TACR2, TEAD1
